Gene lists read by software from the paper's tables and supplementary files (Rummagene). Names were converted to human gene symbols, whatever the organism studied; row order is not kept.

Genes (617): AAK1, AASDHPPT, ABCC4, ABCG2, ABHD12B, ABHD2, ABLIM2, ABTB2, ACAN, ACTN4, ACVR1B, ADAM10, ADAMTS16, ADAMTS2, ADAMTSL1, ADAMTSL2, ADCY3, ADCY7, ADCY8, ADGRL3, ADTRP, AFAP1L2, AGPAT1, AGTRAP, AGXT2, AKAP19, AKAP8L, ALDH3B2, ALDH5A1, ALK, ALKBH1, ALOX5, AMPH, ANO1, ANO2, ANXA13, ANXA6, AP2A1, ARAP1, ARFGEF3, ARHGAP15, ARHGEF10L, ARHGEF4, ARID1B, ARL15, ASPH, ATAD3C, ATP10A, ATP10D, ATP11A, ATP1B1, ATP9B, ATXN1, ATXN10, B3GALT5, B4GALNT3, BACH2, BBS9, BCAT1, BCO1, BIN3, BLZF1, BMP2, BNC2, BRCA1, BSG, BTBD9, C22orf39, C4orf17, CACNA1A, CACNA2D3, CADPS, CALN1, CAMK1D, CAMKMT, CAMTA1, CARMIL1, CASP8, CATSPER4, CCDC141, CCSER1, CD101, CD200, CD226, CDC42EP3, CDH23, CDH4, CDH9, CDK15, CELSR2, CENPO, CFAP90, CFB, CHAF1B, CHN2, CHST11, CHSY1, CLIC5, CLPB, CLSTN2, CLVS2, CMTM8, CNBD1, CNGB1, CNTFR, CNTN4, CNTN5, CNTN6, CNTNAP2, CNTNAP4, COBL, COL14A1, COL23A1, COL25A1, COL27A1, COL4A1, COL4A3, COL9A3, COLEC12, COMT, CORIN, CORO2A, COX10, CPNE5, CREB5, CRTAM, CRX, CSMD1, CSMD2, CSRNP3, CTNNA1, CTNNA3, CUBN, CYP2C18, CYP2C19, CYP2C8, CYP2C9, CYP4F22, CYP4F3, DBH, DCC, DCLK1, DDX43, DDX60L, DEFB1, DEFB125, DEGS2, DENND1A, DENND2B, DENND2D, DGKI, DHRS12, DHX35, DLG2, DLGAP1, DNAH8, DNAJA2, DNMT3A, DOCK8, DPF3, DPYSL2, DRD2, DSCAM, DSCAML1, DTWD2, DUSP2, DYM, DYSF, EBF1, EBF3, EDDM3B, EDEM1, EDIL3, EEA1, EEPD1, EFNB2, EGFL8, ELAPOR1, ELMO1, EMID1, ENPP1, ENTPD6, ENTREP2, EPHB1, EPHX2, ERC2, ERP27, ESRRG, ETS1, EVC, EVC2, EXO1, EXOC3, EXOC6B, FAM135A, FAM161A, FAM168A, FAM216A, FARS2, FBLN2, FBXL13, FBXL7, FBXO5, FER, FFAR4, FHIT, FLT3, FMN2, FOS, FOXO6, FOXP1, FRMD4A, FRMD4B, FRMD6, FRMPD1, FSTL5, FXYD6, GABRB3, GABRG3, GALC, GALNT13, GALNT17, GALNT18, GALNT8, GALNTL5, GALNTL6, GAP43, GAREM1, GAS6, GASK1B, GCOM1, GFRAL, GLI2, GLIS3, GLP2R, GNAL, GNAQ, GNG2, GPANK1, GPC6, GPR39, GREB1, GRM7, GYPA, HCK, HCN2, HDAC4, HDGFL2, HECW1, HECW2, HIVEP1, HK3, HLA-B, HLA-DRB1, HLA-DRB5, HLCS, HMMR, HOPX, HPS1, HS3ST2, HVCN1, IFNL3, IFT81, IGDCC3, IGSF21, IL40, IMPG1, IQCK, IRF8, IRS2, ISOC2, ITFG1, ITGBL1, ITPR2, JAML, JAZF1, JPH2, JUP, KALRN, KANK1, KANK4, KAT2B, KAZN, KBTBD2, KBTBD8, KCND3, KCNH1, KCNIP1, KCNMA1, KCNQ1, KCNQ2, KCNQ3, KCNT1, KCTD21, KIAA1217, KIF26B, KLB, KLF17, KLHDC1, KLHDC4, KLHL1, KSR2, L1TD1, LACTB, LAPTM4A, LDB2, LEMD3, LEPR, LFNG, LGI1, LGI3, LGR5, LGR6, LHX4, LILRB1, LIN52, LINGO2, LIPC, LMBR1, LMO2, LMX1B, LOXL2, LRP1B, LRP6, LRRFIP1, LRRTM4, LTBP1, LTBP2, LY75, LYPD6B, LZTFL1, MACROD2, MAGI1, MAGI2, MAL2, MALRD1, MANBAL, MAP2K6, MAT2B, MCTP1, MEGF6, MGAM, MGAT3, MGMT, MICA, MKX, MMAA, MMP13, MOK, MOV10L1, MPPED2, MPZL3, MRAS, MRPS14, MSANTD4, MSRA, MTURN, MUC5B, MYH1, MYO18B, MYO5B, MYO6, MYO9B, NAALADL2, NAGK, NALF1, NCALD, NCKAP5, NEBL, NEDD9, NEGR1, NELL1, NETO2, NFATC1, NIPAL1, NLRP9, NMT2, NOL4, NOS1, NOS1AP, NOSTRIN, NPAS2, NPAS3, NPSR1, NRCAM, NREP, NRG1, NRSN2, NRXN1, NRXN2, NTNG1, NWD2, NXN, OPCML, OR10H4, OR5AU1, OSBPL10, OSBPL3, OXTR, PACRG, PADI1, PAK5, PALD1, PANK1, PATJ, PAX5, PCBD1, PCDH15, PCSK2, PDE4B, PDE8B, PDZD2, PHACTR1, PHKB, PIGT, PIK3CD, PKIG, PKP4, PLA2G4E, PLCE1, PLEKHG1, PLPPR5, PLTP, PLXNA4, PNPLA6, POLN, PPAT, PPP1R12B, PPP2R2B, PPP2R2C, PPP3CA, PRAM1, PRC1, PRDM10, PRDM6, PRICKLE2, PRIMPOL, PRKAR2A, PRKG1, PRKN, PRNP, PRR14L, PRRC2A, PRRT1, PRSS55, PRUNE2, PSMC1, PSMD13, PSMF1, PTN, PTPRD, PTPRK, PTPRS, PUS10, PXMP4, QTMAN, RAB3C, RABGAP1L, RALA, RALY, RAP1A, RARB, RBFOX1, RBFOX3, RBM17, RC3H1, RCCD1, RCL1, RGS21, RGS6, RMDN2, RNF126, RNF141, RNF175, RNF5, RNMT, ROR2, RORA, RPH3AL, RSU1, RYR2, RYR3, SAMD4A, SANBR, SASH1, SAV1, SAXO1, SCAF8, SCARA5, SCGN, SCML4, SDR16C5, SEC16B, SEL1L3, SEMA5A, SEMA5B, SEPSECS, SERPINA1, SETBP1, SGCZ, SH3BP5, SHANK2, SHISA9, SHOC1, SHROOM3, SIRT3, SLC12A8, SLC14A2, SLC19A2, SLC22A23, SLC35F3, SLC45A4, SLC4A10, SLC52A3, SLC5A12, SLC60A1, SLC6A1, SLC6A2, SLC8A1, SLC8A3, SLC9C1, SLX4IP, SMARCA2, SMARCB1, SMIM13, SMIM30, SMOC2, SNX13, SNX14, SNX29, SORBS1, SORCS1, SOS2, SP110, SPAG16, SPATA13, SPATA17, SPECC1, SPOCK1, SRGAP1, SRGAP3, ST14, ST6GAL1, ST6GAL2, ST6GALNAC3, STAB2, STARD13, STK38, STK39, STON2, SUGCT, SULF1, SYK, SYNPR, TAFA5, TASP1, TBC1D1, TBC1D9, TBXAS1, TEK, TENM2, TET2, TG, TGFB3, TIRAP, TJP2, TLK1, TMC5, TMEM132D, TMEM272, TMEM71, TMPRSS15, TMPRSS2, TNIK, TNNI3, TOX, TOX3, TRAPPC9, TRHDE, TRPS1, TSC22D2, TSHZ2, TSHZ3, TSLIG3B, TSTD3P, TTC39B, TUB, TXK, UCHL3, UGT1A4, UGT1A7, UGT2A1, UIMC1, UNC13C, UNC93A, UPP2, USP38, USP45, VDR, VPS13C, VWC2L, WDR33, WWC2, WWOX, ZCCHC7, ZFAND3, ZFAT, ZFR2, ZNF331, ZNF366, ZNF385D, ZNF426, ZNF518A, ZNF560, ZNF600, ZNF641, ZNF71
Column: 12915_2024_1854_MOESM2_ESM.xlsx-Table_S12-Unnamed_2

Paper: PMC10918984
